Source: Rummagene, which extracts columns of genes from supplementary tables. Genes are given as human symbols even where the study used another organism, and not in the table's order.

Genes (16): AKT1, BRAF, GNA11, GNAQ, HRAS, KRAS, KRIT1, MAP2K1, OCA2, PIK3CA, PIK3R1, PTEN, RASA1, RIT1, SOS1, TEK
Column: v1.xml-Table_1-Gene

Genes (16): AKT1, BRAF, GNA11, GNA14, GNAQ, HRAS, KRAS, MAP2K1, MAP3K3, MET, NRAS, PDGFRB, PIK3CA, PIK3R1, PTEN, TEK
Column: lane_vascular_anomalies_genetics_supplement_ddag109.docx-0-Gene

Genes (9): ADAMTS3, AGGF1, AKT1, AKT2, AKT3, ANGPT2, BAD, BRAF, CCBE1
Column: lane_vascular_anomalies_genetics_supplement_ddag109.docx-2-ACVRL1

Genes (9): CCND2, CDH11, CDKN1C, CELSR1, DDX24, ELMO2, ENG, EPHB4, FAT4
Column: lane_vascular_anomalies_genetics_supplement_ddag109.docx-2-CCM2

Genes (9): FOXC2, GATA2, GDF2, GJA1, GJA4, GJC2, GLMN, GNA11, GNA14
Column: lane_vascular_anomalies_genetics_supplement_ddag109.docx-2-FLT4

Genes (9): GNB2, HGF, HRAS, IDH1, IDH2, IKBKG, IRS2, KDR, KIF11
Column: lane_vascular_anomalies_genetics_supplement_ddag109.docx-2-GNAQ

Genes (8): KRIT1, MAP2K1, MAP3K3, MET, MTOR, NF1, NRAS, PDCD10
Column: lane_vascular_anomalies_genetics_supplement_ddag109.docx-2-KRAS

Genes (9): PIEZO1, PIK3CA, PIK3R1, PIK3R2, PLCG1, PTEN, PTPN14, PTPRB, RASA1
Column: lane_vascular_anomalies_genetics_supplement_ddag109.docx-2-PDGFRB

Genes (9): FOXO1, RIT1, SOS1, SOX18, STAMBP, TEK, TNFRSF11A, TREM2, VEGFC
Column: lane_vascular_anomalies_genetics_supplement_ddag109.docx-2-SMAD4

Paper: PMC13682581
